Paper: PMC11039969
Source: Rummagene, which extracts columns of genes from supplementary tables. Genes are given as human symbols even where the study used another organism, and not in the table's order.

Column: fpls-15-1388163.nxml-Table_1-Comparison
Genes (5): C3, C6, C7, C9, TBL1XR1

Column: Table_6.xlsx-Supplementary_Table_6-Supplementary_Table_6_Differential_expressed_genes_identified_in_different_comparisons_in_this_study
Genes (12): BBS9, C12orf57, C2, C3, C4A, C5, C6, C7, C9, PLAC8, SUPT20H, TBL1XR1
